Source: Rummagene, which extracts columns of genes from supplementary tables. Genes are given as human symbols even where the study used another organism, and not in the table's order.

Genes (94): FOS PAK2 KRT7 LUC7L3 ITGB5 HSPA8 GRIN2D NECTIN2 STAT2 PTGS2 CKS2 TRAF6 NFKB1 CSE1L PGAM1 TANK RHOB S100A11 INHBA EIF4A1 LDHA IFNGR1 BGN DPYSL2 CFB CFLAR IFNAR1 GADD45B HK1 EEF2 STAT3 EIF2AK2 TFF1 LEF1 NR2F6 NEDD8 IFNAR2 GPRC5A NOXO1 ETS2 IL6R AGT PLAUR ARHGEF1 IFNB1 TNF CCND2 DUSP1 IL7R TPT1 PCDH1 IFNG TNFAIP2 SIRPA NCKAP1 HSPA5 MYC FOSL2 THAP12 TTC3 JUND ZNF14 NRP1 BUB3 THBS2 TYK2 COX7A2 ZER1 LYN TP53 PARP1 MSH6 MAPKAPK2 NME1 IRF2 IFNA1 TLE2 IL3RA CAV1 SPARC RAC2 PRAME CXCL2 RPS6KA1 IRF1 NR4A1 SLC12A2 RPL37A IFNGR2 BID EIF4B TNFAIP6 ACIN1 FOSB
Column: 1471-2172-9-67-S3.xls-Comparisons-Unnamed_1
Caption: and apoptosis were compared between different strain challenges under identical conditions (Tables 1, 2, **3**)  Additional file 3Log ratios of genes evaluated in ANOVA (all adjusted P-values < 0.05). The data represent a comprehensive list of genes evaluated in ANOVA  Click here for file

Genes (12): HSPA8 EIF4A1 LDHA TNFAIP6 ETS2 JUND CXCL2 LYN TPT1 NR2F6 RHOB TNFAIP2
Column: 1471-2172-9-67.nxml--Name
Caption: and apoptosis were compared between different strain challenges under identical conditions (Tables 1, 2, **3**)  Log ratios of genes of interest in ANOVA analysis* for stress-response genesARHBCXCL2EIF4A1ETS2HSPA8JUNDLDHALYNNR2F6TNFAIP2TNFAIP6TPT1

Paper: PMC2613145
